Gene lists read by software from the paper's tables and supplementary files (Rummagene). Names were converted to human gene symbols, whatever the organism studied; row order is not kept.

Genes (10): ABHD2, BMP10, CHD6, LRRIQ3, PTPRM, RMDN1, RNF145, TAF6, USP47, ZBBX
Column: diagnostics-13-00242.nxml--Gene
Caption: members (II-1, III-5, and III-11 from Family 1) who underwent WES, as given in **Table 2**  Nonsynonymous candidate gene variations for dilated cardiomyopathy discovered by whole-exome sequencing analysisLRRIQ3BMP10ZBBXRNF145TAF6RMDN1USP47ABHD2PTPRMCHD6

Paper: PMC9857772
